Paper: PMC5384656
Gene lists read by software from the paper's tables and supplementary files (Rummagene). Names were converted to human gene symbols, whatever the organism studied; row order is not kept.

Column: pgen.1006689.s004.xlsx-PTB-AFF_GENES
Caption: and identified 169 and 339 non-synonymous de novo mutations in PTB and term newborns (**S4 Table**)  Mutational consequences of the de novo mutations.Non-synonymous de novo mutations were identified, and the mutational consequences were computed using CADD phred-scores. The data for PTB and non-PTB individuals were shown in two different datasheets.(XLSX)  Click here for additional data file
Genes (163): ABCC11, ABHD1, ACTR8, ADAMTSL5, ADGRB1, AFTPH, ANKRD2, ANO8, ASCC3, ASPHD2, BABAM2, BCKDK, BICRA, BMP10, BTAF1, C2orf69, CACNA2D2, CCNP, CEACAM5, CEP164, CHLSN, CLCA2, CNGA4, CNTNAP5, CRHR2, CTC1, CWC22, CYB561, CYP2C9, CYP7B1, DENND4A, DIP2A, DIS3L2, DLGAP5, DNAH17, DNAJB5, DNAJB6, DNAJC21, DNMT3L, DTX4, DYNC1H1, EIF4G1, ENOSF1, EXTL3, FAXC, FCRL4, FGFR3, FLYWCH1, FREM1, FSD2, GALNT11, GLI3, GPT2, GRB10, GRK3, GSE1, H1-0, H1-5, HAUS8, HGS, HKDC1, HMBOX1, HYAL1, IFNAR1, IL1RAP, IL21, ITIH4, JAK1, JAML, KCNH7, KCNK1, KDM3A, KIRREL3, KLB, KLHL17, KLHL7, KRTAP25-1, L1TD1, LAMA3, LRP1, LRP1B, LRP8, LRRC27, LRRC37B, LTB4R2, MAK, MAP4K5, MAPK8IP1, MAU2, NACAD, NCAPH2, NCR2, NHSL3, NIPBL, NLGN1, NPC1, NRG3, OR1J4, OR4A5, PASK, PDGFRB, PIP5K1A, PLA2G4F, PLAAT2, PLCZ1, PLPP3, PLTP, PLXND1, PMPCB, POFUT3, POLQ, PPP4R1, PPRC1, PRR5, PRRC2C, PTPRN2, PTPRU, RAPGEFL1, RBMXL2, RFX4, RNF139, RPAP2, SALL2, SARS2, SH3PXD2B, SHISAL2B, SLC18A3, SLC9A1, SMG6, SPECC1L, STAB2, STARD9, SULF1, SUSD1, SYNE2, SZT2, TCAF2, TCHHL1, TFEB, TIE1, TMEM94, TP73, TRIM62, TRRAP, TTC1, TTN, UNC79, VPS35L, WASF1, WDFY4, WDR19, WDR62, WWC2, YTHDC1, ZBTB7B, ZKSCAN2, ZNF160, ZNF584, ZNF607, ZNF639, ZNF652, ZNF880, ZWILCH

Column: pgen.1006689.s004.xlsx-non-PTB-AFF_GENES
Genes (319): AARS2, ABCA5, ABCA6, ABCC1, ABCG1, ABI3BP, ACACB, ADAD2, ADAM19, ADAMTS14, ADAT2, ADAT3, ADCY8, ADD3, ADGRA3, ADGRF5, AHCTF1, AHCYL1, AHNAK2, ALDH16A1, ANKFY1, AP2B1, APBA1, APBB1, APPBP2, ARHGAP19, ARHGAP32, ARSI, ASXL2, ATAD3B, ATP5F1B, BICRA, BTBD16, C1GALT1, C2CD4C, C8orf33, CA6, CALU, CAMK1, CAMTA2, CASP8, CCDC150, CCDC33, CCNF, CDC42BPB, CDH18, CEACAM16, CENPO, CEP44, CES1, CGN, CHD2, CHGB, CHKB, CLEC16A, CLSTN2, CNTNAP2, CNTNAP5, COL11A1, COL6A2, COL8A1, CPAP, CPLANE1, CPSF3, CPT2, CSPG5, CTR9, CXCR2, CXCR5, CYFIP2, CYP2C9, DCBLD1, DCHS2, DCLK2, DDX18, DDX28, DDX4, DDX41, DEFB136, DENND4B, DENND4C, DIP2A, DOK3, DRAP1, DSCAM, DSP, ECE2, EIF5, EPHA1, EPHA3, ERAP2, ERBIN, ERC2, ERGIC3, ERICH5, ERLIN1, FAM163A, FANCE, FBXL2, FBXL22, FCGBP, FER1L5, FHAD1, FHDC1, FKBP15, FLNC, FLRT1, FLRT3, FLT3, FNDC3B, FRMPD2, G6PC2, GABBR2, GALNT6, GBP7, GCNT2, GGA3, GLI3, GLRB, GMEB1, GREB1, HADHB, HERPUD1, HGFAC, HMX2, HPX, IFNAR1, IFNK, IFT140, IGHMBP2, IL1RN, INTS1, ITGA7, JADE2, JAKMIP3, JRK, KANK4, KCNA2, KCNB1, KCNH3, KCNJ2, KIF20A, KLF5, KLHL25, KRT74, LGALS1, LILRA1, LIN9, LMAN1, LMNTD1, LOXL2, LPA, LRPPRC, LRRK1, MADD, MAP10, MAP4K4, MDFI, METTL18, MFN2, MOB1A, MOCOS, MROH1, MTAP, MTMR3, MUC2, MYH13, MYO18B, MYO5B, NADSYN1, NAP1L4, NAV2, NDE1, NDRG1, NEK1, NEK4, NKX2-1, NOCT, NOL10, NOTCH1, NPC1L1, NPLOC4, NR1I2, NUS1, OR10J5, OR1J1, OR5L1, P2RY14, PACS1, PADI6, PCDHA7, PDE8A, PEX12, PHYHD1, PIGC, PIK3R3, PITPNM1, PKHD1, PLA2G6, PLEKHM2, PLEKHS1, PLIN1, PLXNA4, POMT1, POU2F1, POU6F2, PPBP, PRC1, PRDM6, PRELP, PRKAG2, PRM3, PRMT5, PRR19, PTGER1, PTPRS, PWP1, RAB17, RBM12B, REL, RFT1, RNF157, RNF213, ROBO1, RORC, RRBP1, RSPO2, RUFY2, SACS, SCG3, SDR16C5, SEC16A, SEC16B, SH2D5, SIPA1L1, SLC20A2, SLC5A1, SLC6A13, SLC7A2, SLIT1, SMAP2, SMARCA2, SMC3, SNTG2, SNX1, SNX19, SNX29, SON, SPATA31G1, SPCS2, SPDYC, SPOCK2, SRRM5, STAB1, STK10, STX19, SUGP2, SV2C, SYNGAP1, TANC2, TAS2R31, TAS2R4, TBC1D12, TBCK, TCAF2, TCF7L2, TEP1, TESK2, TFDP1, TGFB1, TGM1, THADA, THAP3, THBS1, TIMELESS, TMC8, TMEM117, TMEM131, TMEM175, TMX1, TNPO3, TNXB, TPSD1, TRIM25, TRIM33, TSC22D2, TSHZ3, TTN, TYRO3, UBA6, UNC80, VAV2, VIPAS39, VPS37A, WFS1, XPO1, YJEFN3, YTHDC2, ZBTB20, ZBTB46, ZBTB49, ZFP69, ZFYVE28, ZNF154, ZNF224, ZNF354C, ZNF394, ZNF407, ZNF423, ZNF485, ZNF501, ZNF510, ZNF572, ZNF646, ZNF750, ZNF841, ZNF843, ZNF880, ZYG11A
